Source: Rummagene, which extracts columns of genes from supplementary tables. Genes are given as human symbols even where the study used another organism, and not in the table's order.

Genes (2432): STRBP, DAGLB, UBLCP1, ZRANB1, LBR, DEK, BRAP, TBL1XR1, ECSIT, A2M, SLC9A6, FASTKD1, ENOPH1, CCDC91, FBXL5, UBAC2, EBF1, BBS4, RNF19B, GUCY1B1, RNF121, TIAM2, PAK1IP1, TMEM132D, ANKRD26, TMCC1, KCNH8, CARNMT1, NIN, IFT38, NOM1, CCS, SLC41A2, TTLL7, USP4, NUP42, DNMT1, MYH9, SOBP, REEP1, ABL2, SMC3, LRRC49, MAP2, SUPT5H, CCAR1, TGFB1, TMEM117, GNB1, CEP43, RSL1D1, MTMR7, CADM1, ZNF418, PCDH7, USP6NL, BNC2, TAOK3, FHIP2A, APBB2, HDGFL3, SDHAF2, ERBIN, ARIH1, ZMYM5, PHF8, RABGAP1L, USP46, PSEN1, ARMH3, TMOD3, SLC8A1, BRCA2, BTBD7, ITGB8, VPS13D, ELAVL2, PACRGL, ZNF585B, MCTP1, FAM151B, NELL2, RBM25, SUMF1, DGKB, CRIM1, ATP11B, USP14, ZNF652, RSF1, RHBDD1, NFASC, BNIP2, SMAD5, RASA1, AKT3, TMF1, RERE, FXR1, DROSHA, ST3GAL5, TTC19, GFM1, FKBP3, KATNAL1, SLC14A1, SNX11, MTMR10, MAST3, LIN54, PCED1B, PPP1R7, FOXN3, SLC7A6, CASP9, ARID1B, CNTN1, UGP2, INTS6L, MED27, SLC38A9, PPFIA1, KAT2B, DPF3, RPRD1A, ATRX, ACSL3, RICTOR, GDAP2, SRBD1, MYO5A, KIF15, TTBK2, PIP5K1B, EIF2AK1, VPS50, WDR76, RNF19A, NUCKS1, ZNF124, NPRL3, SUSD1, TRIT1, DIDO1, APLP2, VEZT, PDE10A, LRP11, AAK1, ZBTB46, RC3H1, DPYSL2, LMF1, ZBTB20, ERP44, CELF2, OGFOD1, DZIP1, TPCN1, DKC1, ZCCHC7, GPATCH2L, PRMT5, PEX1, YIPF6, NTRK3, MPHOSPH8, NFAT5, CEP162, FGFR1OP2, FUT8, CATSPERE, ZNF521, FAM135A, KAT6A, KLHL1, RAD54L2, GABRB2, CHD7, RBPMS, SCRG1, AGAP1, NEK1, PPP2R1B, SIN3A, IL15RA, EPC2, MBNL1, SLC24A3, EMC2, PRRC2C, STX12, NAA16, HIBADH, ATP8A1, SNX9, ZKSCAN1, UBR2, HTT, EVC2, UMPS, LCAT, AGFG1, MLIP, SRSF4, CEP57, XYLT1, VTA1, ICA1, TIA1, TIAM1, RIT1, GIGYF2, PRKCB, WDR31, UBR4, EIF1AY, GDI2, WDHD1, NDE1, USP39, RNF115, STRN3, NCAN, MYCBP2, NR3C1, KIAA1586, WDR37, ENOX1, SPAG9, RYR2, SPATS2, TBC1D31, FAM120A, QTMAN, PCNX2, KDM1B, ANP32E, LARP1B, FOXK2, MLH1, L2HGDH, AMFR, SMC1A, CYLD, MBOAT2, P4HB, HBB, MGAT5, APLF, SENP7, AKAP7, HROB, ERO1A, ZDHHC5, RYK, MTR, CHD9, AGPAT3, ATAD5, CMTM6, NFX1, PACS1, RCAN3, TARS3, NPLOC4, WDR17, PTPN12, DDHD1, ZC3H7A, LARP4B, MLLT3, ITGA4, ORC5, CDK19, CDKL3, C3, CAMSAP2, SPPL3, SETX, PCMTD1, DNAI4, UNC5C, GPLD1, ZSWIM6, DIP2C, RNF180, FGFR2, NCOA6, PSME4, SRP54, PEAK1, POLQ, MCM10, ATG5, UPF2, MYT1L, PDLIM3, MRPL47, CRLS1, CEP350, AP2A2, AHSG, UBE2R2, ITM2B, WDR26, ZBTB41, SLC22A3, COG6, HPS5, ERLIN1, KRABD5, DCAF17, ME2, PPP2CA, CHEK2, RETREG3, CAMKMT, FAM13A, GPBP1, GMPS, ZC3HC1, CWF19L2, AUTS2, SLF1, CENPF, SNRK, EIF5, PCNT, FUBP1, MIER1, DOCK7, LRCH3, GRIA1, ASXL2, LRBA, UTY, MPHOSPH9, IBTK, HECW2, BTAF1, MSANTD3, CENPE, ZC3H7B, ZWILCH, TULP4, TM9SF2, CSNK1G1, COCH, FRYL, ZCCHC8, UBXN4, SLC1A4, ABCG2, LIN9, TRAF3, ORM1, DGKH, RGS10, LINS1, TMOD1, LRR1, ATP8B4, CSGALNACT2, SIAE, CAMLG, ATP23, GBF1, NUP43, RPN2, KDM1A, UBE3A, IKZF1, WDR20, BICD1, LTBP1, ADSL, FAM228B, ZNF148, OSBPL9, TMEM67, RACK1, DNM3, SLC39A9, TOPBP1, KCNK10, TRIO, GPR137C, ARHGAP32, ARFGEF3, MNT, EML6, FLVCR1, GMIP, FBXL13, PRELID2, MINPP1, TRDMT1, EIF2A, PRELID3A, DHRS3, PEX6, RNF130, PUM2, GRHPR, CACUL1, ALDH3A2, RAB3D, NRXN3, ORC4, ITGB3BP, SPC24, MLH3, ACTR6, ME3, RC3H2, OSBPL11, LUZP2, ANKRA2, RREB1, ZNF277, CFLAR, INTS3, ME1, NHLRC2, TMEM131, RGS7, LSM14A, ILKAP, SYN3, EPC1, RNF216, ST3GAL3, DLG5, DCUN1D4, POC1B, JHY, SPG11, GCC2, BMPR2, NUP62CL, SMARCA2, RMDN3, SORBS1, ATOSA, FRAS1, SEC23B, ZMYND8, MAN1A2, CTDP1, CEP120, CRAMP1, DNAJB12, MEGF10, DDX6, CDC73, GOLIM4, PLEKHM3, AP4E1, GDAP1L1, TRIM37, LMBRD1, TTC39C, PINLYP, ABCD3, BCKDHB, SPIDR, KDM8, FANCL, EML2, GPR161, APC, CNOT11, SLMAP, NAV3, CYP26B1, EFCAB13, SWT1, RTN4, HLCS, ADAMTS17, ARL15, DPYSL5, NUP54, ABCC4, ALB, GALNT10, EIF2AK4, DYNC2LI1, TLR1, TBK1, ZFAND6, GAD1, SFMBT1, SLC71A1, KCNQ5, STXBP4, RAB2A, DNMT3B, MGA, ACVR2A, RAD17, ZDHHC7, FBXO9, CNTNAP2, CCNB1, STK3, NDRG3, CLOCK, CPT1C, TMEM135, FANCC, ZZZ3, TUBGCP4, FNBP1, CPEB2, PHF7, MTSS1, SLF2, RAD23B, ARHGAP19, BRINP1, DCLRE1B, APPL2, POLI, TMCC2, TTL, DNM1L, DYNC1H1, SAV1, HPS4, CEP112, TSPAN18, FRMPD3, PEDS1, MINAR1, PELI2, BBS9, ETFA, NCAPG, UCK2, PTK2, MAN2B2, TP53BP1, RPS6KB1, EED, UBAP2, GINM1, TBC1D1, TET2, KMT2E, MMD, ARHGEF3, LPAR1, CCT3, CELF1, EPHX2, MED1, ZCCHC4, FADS2, TLCD4, EIF4E3, PTPN4, HECTD1, SLC39A8, FNIP1, HGD, MDM2, TMEM38B, PIK3C3, BABAM1, AQR, SYNRG, ZC3H6, CR1L, TMEFF1, AP3S2, MFSD8, SAMD4A, NCKAP1, MRPL22, CRPPA, SEMA3D, DACH1, FANCB, ATP5F1C, PPP2R3C, RNF217, KIF1B, CCDC7, METTL9, SLC30A7, DYNC2I1, ELK4, TIMMDC1, ZNF394, EXOSC1, FAM114A2, PHTF2, MTMR3, DZIP3, SLC4A7, MAGT1, SIRT5, MPP1, EYA3, KANSL1L, PTPRA, NELL1, ACADM, ADGRB3, POLR2A, SEZ6L2, RUFY2, ARSL, CACNA1B, UBXN2A, RANBP17, CRBN, ANK2, DCLK1, SGCE, CDC27, SELENOI, XKR4, RNF38, UBXN7, AMMECR1, WIPI1, EEFSEC, MAP3K5, SAFB, GAN, MINDY3, ZCCHC2, GTF3C5, DENND6A, CTSB, CDK17, PLPPR5, RPAP2, IPO11, METTL6, ZNF423, ROCK2, MTOR, PEX13, MAPDA, USP22, RFC2, UTP4, TTC7A, CTBP1, TASP1, TMEM50A, NLK, ROBO1, KAT6B, CENPH, ATXN10, SEC63, LPIN1, SIPA1L2, NUP88, ARB2A, TAX1BP1, IFNAR1, PRRC2B, UGGT2, CUL4A, TMOD2, CEP85L, ATP2B4, MIGA1, SLC38A1, ZDHHC4, SNCAIP, SPIN1, UBP1, FBXO11, PPBP, ANKRD12, BABAM2, UBN2, RGCC, TRUB1, FNTA, TCF4, COPA, UBAC1, STIL, SDK1, FOXP1, CBFA2T2, ASH2L, TRAPPC8, RNF149, NFATC3, ACAP2, SAFB2, RECK, NCOA3, PHIP, SAP130, GABPB1, REEP3, SMARCAL1, SBF2, ZNF462, PDCD10, USP33, SCAP, DDI2, FMNL2, ZNF823, CLVS1, VKORC1, HECW1, CLASP2, CSDE1, MED13, SMOC1, CLSPN, BMP2K, LIG3, FAR2, PRIMPOL, MAGI2, ELMOD2, RASGEF1B, SSBP2, ASH1L, CD2AP, PRKCE, MIA3, RPS6KA5, EMC3, FBXW11, NARS1, E2F4, STX7, FKBP1B, TCF25, TDRD3, CARHSP1, EGF, AP3B2, ARL6IP1, MMP24, CENPK, TBC1D4, PPA2, ZBTB11, GGNBP2, USP54, JAK2, FLRT2, RFC1, BIRC6, TBCD, VWA3A, PDS5B, GRID1, DHTKD1, CCDC158, FAM120B, PIAS1, AASS, CAMSAP1, TANK, AFF4, EHBP1, TASOR2, EPRS1, RELL1, DMD, SFXN1, MASTL, NCAPH, MRTFA, MON2, MCCC1, AK9, PUS7L, HACD1, SDF4, ATRIP, BRCA1, ZNF778, ZMYND11, MED14, DOCK4, ZNF512, SMAD2, NMRAL1, TBC1D14, SCAF8, ITPKC, ADNP, CD36, SLCO5A1, ZBTB44, BBS1, FARP2, GPBP1L1, CARF, CCDC14, RIC3, KIF26B, POFUT3, JADE3, FGGY, LRCH1, TNFRSF21, CPT1A, ALS2, CAP2, SCN8A, EIF3M, CD226, FRY, SLC25A16, MDN1, CSNK1G3, EIF5B, CCNE2, TOP2A, VWC2, TOP1, SH2B2, ARHGEF9, TUSC3, VPS13B, KIZ, RARS1, BBX, FER, TUT4, ARHGAP26, DOCK3, RELN, MED12L, BMERB1, LAPTM4B, COL21A1, SHKBP1, DNAJC16, POMT1, RPA1, RBL1, BAZ1B, HEATR5B, SLC11A2, SENP1, FAM169A, CYP20A1, SDCCAG8, SMARCB1, HIF1A, EPS15, ST7L, DENND4C, SLC30A9, RAB23, KCNMA1, PPARA, PRPSAP1, CLN3, BARD1, PCSK6, ATRN, GPR75-ASB3, STAG2, KPNA5, NRIP1, ADD3, TET1, LRWD1, DYNC1LI1, TBC1D12, SYT1, SCCPDH, EPSTI1, MYH10, NKIRAS2, AKAP10, RYR3, ZNRF2, GOLPH3L, TRNT1, GPALPP1, TENM3, AXIN2, AGT, XRN1, BACE2, RNF111, DNAH14, DNAJC3, SLC20A1, UBE2K, RPS6KA2, C2orf76, DCAF6, OGG1, C1GALT1, RYR1, RIPK1, SETD3, TNRC6A, CASK, EIF2B3, GSE1, ACSL6, PREX1, DIS3, DENND5B, TMEM41B, KIF23, SAMD3, LNPK, EFCAB11, CD99L2, INPP5B, TSN, SEL1L3, USP31, RILPL1, FGD6, TRIP11, NSUN2, PDCD11, GOSR1, TSG101, HNRNPA2B1, PDE8A, ERBB4, EIF4G2, RSBN1L, VPS37A, CACNA2D1, STXBP5L, LDLR, TNIK, ZFYVE1, B4GALT6, NDC1, USP32, EP300, KLHL24, GNAO1, SLAIN2, TLL1, CEP250, LMBR1L, SMO, AAGAB, SLC2A9, UBE3C, CASP8AP2, ZZEF1, PDHX, STK39, LYRM1, GRID2, DPP8, GARRE1, TIAL1, PTBP3, NCOR1, CCT2, EBF3, HP1BP3, ESCO1, GRK3, NCOA1, ANKRD17, TMEM181, GPSM2, SHPRH, ZDHHC2, ZNF280D, UNC79, CFAP97, TCTN2, NRG1, ATP6V0A1, HAGH, SEC24B, CTNND2, FAM216A, ABCA13, CNTRL, PI4KB, ARMC2, CDS2, UBR1, ELF1, CNKSR2, EXOC6, SPG21, TRAPPC11, PFKFB4, CACHD1, GCLM, VIRMA, MKI67, TMEM165, TEAD1, IFT88, ATF2, PPHLN1, NECTIN3, PIK3CA, STAU1, KDELR2, ZNF544, CEP72, HIPK3, OMA1, MORC3, RSRC2, PSD3, SLC4A4, GRIK1, GOLGA1, XPO1, KIFAP3, PTPRG, WDR1, IFT122, RGS9, FGD1, PNN, NEDD1, ATL2, BNIP3L, FGG, MSRA, SUCO, VCF1, C5, N4BP2L2, KDM4B, UTRN, FANCA, EPB41L5, RIMS1, M6PR, PARP2, DNAAF5, LRP6, SRFBP1, CPNE1, TRA2B, TRIP12, ZNF577, NRXN2, XPO7, CDR2, TEX2, RNGTT, PRKCSH, ATP9B, DMXL2, UBR5, KIF20B, PDS5A, PRDM10, LMBR1, RAPGEF2, KHDC4, MAPK4, CNIH4, IKBKB, SGMS1, YEATS2, URI1, ZNF407, FTO, TRAPPC6B, SENP6, MOB1B, MCM4, ZDBF2, TCF12, MAN2A1, DGKI, PUM1, NUP85, SLC36A1, SPIRE1, EPHA7, CEPT1, WDPCP, SLC60A2, NSD1, RNF214, RFX4, CCNT2, NPL, TMED2, AP3B1, HECTD4, CACNB2, PCDHAC1, FEM1C, MTCL1, ZMYM4, ATXN7, EFCAB6, SCMH1, WSB1, RNF170, PTPRT, FAF1, TRIM33, MYO1F, DTL, KAT7, PDCD6IP, NF1, NIPBL, NFE2L2, LYAR, SFRP4, RIC8B, ACP6, ZRANB3, OCRL, POLR3C, TET3, IGF1R, GNB4, ANKHD1, SLC66A2, SRCAP, TOR1AIP2, ABLIM3, KPNA1, DNM2, CNTLN, MND1, SH3GL3, DPH7, HPRT1, PBRM1, KTN1, CHD6, CEP152, RNF152, RAPGEF5, SLC43A1, TBCE, RFX7, TPRA1, MALT1, REPS2, ZFYVE26, NSD2, FARS2, ACYP2, CD53, ARHGEF12, ACOT8, PPP2R5A, ZNF586, ANKIB1, PDZD8, DOCK11, SIPA1L3, NUP205, UBR3, DIAPH1, RAB3GAP2, SUPT20H, DAPK1, DHDDS, ARHGEF7, RPN1, ACTR10, GATAD2A, ZNF592, NFIX, UBQLN1, MRAP2, CUL2, AGO2, TRPC1, C2orf42, PPM1B, MIMS1, KNTC1, CPD, KIAA1328, NUP35, FBXL20, KIT, SNX13, TTLL1, AGTPBP1, EML5, INTU, WDR41, CRKL, REV1, SEC31A, NMT2, GPC3, GRIN2B, PDIA5, EPB41, TOP3A, PPP2R2C, NRF1, SCNM1, GDPD1, BUB1B, DOP1A, RAB18, DNAAF9, HMGCS1, PER2, HMGCLL1, LYST, SH3BGRL2, TPST1, EMSY, COA8, EPHB1, ANO4, PRPSAP2, MRPL30, MACO1, GMFG, EEF1AKMT1, KDM6A, LUC7L3, PSMD5, SYNJ1, CLPX, PPP1R21, TTC33, NAALADL2, ATXN3, HFM1, HERPUD2, NR2C2, TSPAN5, ANKRD11, PPP6R2, RAB6A, ISOC1, GREB1L, FECH, USP25, MTRF1, SEC24A, SESTD1, SOCS7, GALK2, ASXL3, CDC42BPA, XRCC5, ESRRG, UBA2, SLC16A10, DLG1, RPS6KC1, RPS6, TBCEL, GRAMD4, PAIP2, SPAG16, ANKLE2, OTUD7B, ASAH1, CUL3, YY1AP1, CLASP1, DYM, PTPRK, AREL1, STX6, PHKB, CPQ, POLB, FOXJ3, STXBP3, ZNF362, NPHP3, NAV1, CSRNP2, TANC2, HECTD2, LCOR, FAT3, PPP1R13B, WIPI2, TMLHE, CCDC47, HMGB2, ASAP1, ZNF532, ATP2B1, ORC2, UNC13B, TOP6BL, MPP7, SETDB2, NME7, RBM39, PHF19, IMMP2L, PHF12, PLPBP, AFF2, GAPVD1, MAPK10, FNBP4, NAA15, RBM23, SPECC1, GYPE, LHPP, ARHGAP12, NEMF, NPEPPS, LONP2, MFSD2B, GOLGA4, ZNF569, VANGL1, PTGR1, NNT, FIP1L1, DDX5, UGGT1, TTLL11, KCTD3, PLCL2, SYNE2, TRHDE, NEIL3, CEP135, PTRH2, CDKAL1, CREBL2, AARS1, GLCCI1, MBNL3, NCAM1, ANLN, USP42, SLC9A7, MITD1, DEPDC1B, TRAPPC9, NPHP1, GFPT1, MED13L, AP3D1, MTCL2, SRGN, HCN1, ZFX, STK40, UBE3D, BPTF, EZH2, WAPL, STAG1, TRMU, DMTF1, ERI3, DHX34, KIF24, PCSK5, CERS6, CLK1, BCL11B, MBTD1, FBXL3, ATP13A3, AFF1, GARNL3, PIK3CB, ZNF470, NETO2, OXR1, RAD18, PILRB, UGCG, GALNT8, RBM41, CSPP1, LZIC, CHD2, GIN1, MTA3, SATB2, PBX3, ZNF484, SEC62, ZNF707, KPNB1, SSH2, CAMK4, RBM33, PAK2, MAPK8, LRRC40, POLK, SQLE, PICALM, CDC14A, TNRC6B, DHX33, EPHA3, ACTR3, WDR33, ATAD2, BTRC, SLC4A1AP, ZNF608, DDHD2, ABI1, FAM193A, PDE4D, CCDC9, RUFY3, CACNA1E, CDH1, NUSAP1, RASA2, CFDP1, TMEM116, SMC4, RNF144A, WDR49, PRUNE1, FRMD4A, HMGCL, TBC1D23, EPN2, ADPGK, FAM227A, RAD50, EIF3D, CLNS1A, IFNGR2, TBC1D5, DUS2, HMBOX1, FN1, VAMP3, OXNAD1, CEP20, NEK4, PITPNB, RPL17, TAPT1, PCF11, RAB3GAP1, BRIP1, PLCE1, RNASEH2B, NBEA, RTN3, RPRD2, DCTN6, NALCN, DPEP2, ZEB1, OPHN1, SLC45A4, SLX4IP, FARSA, ATP2C1, NCOA7, PCNX1, GNAQ, UBE2G1, DYSF, CCDC126, MBTPS2, GLIS2, LPIN2, STXBP5, HNRNPM, BKGD, PHF20, TSNAX, C6orf89, ETV6, SLC25A26, USP36, RALY, ZNF841, CEP128, TTC13, CUL5, TNPO3, FOXN2, EXOC6B, NEO1, DNAJC1, MTO1, AGPAT5, ZC3HAV1, MCF2L2, LIN52, KRIT1, EIF3H, LYPLAL1, PGAP1, UHRF2, TMEM131L, DIPK2A, SLC37A3, MTHFD2L, TMTC2, PCMT1, COG2, EEA1, DOP1B, ROCK1, RAD54B, NOP14, ERC2, MYO9A, FBXL17, RIOK1, SCAMP1, ODR4, TRNAU1AP, CCDC77, G3BP1, OTUD3, MKLN1, WNK1, SIL1, ZNF346, SOX6, HOOK3, SLTM, QKI, PDE4DIP, NTRK2, NLGN1, TMEM138, ANO10, PARP8, PAX3, TUT7, CCSER2, NUBP1, IPO9, SMYD3, JMJD1C, DST, ZFPM2, TXNDC16, DENND1A, GABRG3, SMARCA1, KHDRBS1, SNX25, NDUFS4, PIKFYVE, SCARF1, PTPRM, HUWE1, GOLPH3, CEBPZOS, RIMS2, ADGRL3, ESYT2, KIF5B, RNF169, PAPSS1, TMEM87A, ZFC3H1, STX5, SLAIN1, PPP4R3A, RUNX1, SEC22A, BACH1, PCM1, GUCY1A2, CRMP1, FCHSD2, IGF2, PLTP, TM9SF3, BROX, TNPO1, NOL4, CD58, CDK8, FNBP1L, PHF3, SYNE1, RSRC1, ZNF236, C2orf15, SNCA, TMEM268, SLC9D1, PANX1, CKAP5, SLK, PKD2, SSR1, PDE3A, CSE1L, PHC3, FIRRM, ZNF609, VASH2, PTPN13, CHN1, PGM2L1, MTREX, KATNA1, MAN1A1, CPEB3, CCSER1, ADAMTS6, NAA35, CSMD3, GTF2F2, ABLIM1, CHFR, SLC35F5, UROS, HBS1L, ABCC1, PSMB1, SASS6, COX5A, SAMHD1, CNOT2, SRSF1, LRRFIP2, TTC17, DIMT1, BAZ2B, ANK1, IQGAP1, ZFAND4, RSU1, OPTN, SLC22A23, NARS2, TMEM38A, PRIM2, SLC12A2, ARPP21, DIP2B, MAML3, MGAM, VPS13C, MAST1, CEP70, STAT3, VRK1, KCNH7, GUCY1A1, SLC16A14, ST3GAL6, NBEAL1, CRY1, SNRPN, FKBP8, CCDC18, CEP170, ARHGEF26, NUP133, AEBP2, RANBP9, USP15, IGF2R, TRPM3, TP53BP2, SYMPK, TOGARAM1, ATRNL1, RUNX1T1, USP49, TFRC, PTTG1IP, TBPL1, YME1L1, ZMYM2, GLG1, RAB10, PRDM5, SNAP91, SPATS2L, TRIM24, SNX14, ARHGEF11, NUP107, GABRB3, PTPN22, RFC4, SKA3, PNISR, CRCP, USP3, STAM2, FAM171A1, R3HDM1, IQGAP2, TASOR, PAPOLG, SYF2, RFX3, REV3L, VAPB, NUP58, CCDC66, EIF3B, NRDC, ELP3, SH3GLB1, HOMER1, ARHGAP17, AGPS, AKAP6, DENND3, ASCC2, ETNK1, SNRNP48, KCMF1, CNTNAP5, ERCC6L2, ZNF292, METTL3, EPHB4, NR1H4, ADGRA3, ANKRD44, MIB1, ADAM32, HAT1, ARID1A, ZNF91, RABGAP1, RLF, NDUFB2, CDYL, CDK13, SPI1, HYCC1, DAAM1, GTF2I, ATP7A, OBI1, NOL10, CLEC16A, ATPAF2, OPA1, ZDHHC17, POLN, HNRNPLL, TPP2, NRXN1, MANBA, MACF1, NUP98, ATXN2, MACROH2A1, RUFY1, PLPP4, XPO5, RB1CC1, SPICE1, LPGAT1, SYNDIG1, DLGAP5, NSL1, DEPDC5, TAOK1, ANKS1B, TENT2, SPART, SMARCD1, GCN1, NHSL1, PITRM1, SEMA4B, YAF2, DHX29, MYBL2, DCP2, PARD3, BLTP1, APAF1, AOPEP, STAM, WDFY1, PARP6, CARMIL1, EDIL3, LCORL, TM7SF3, DCLK2, SIPA1L1, SATB1, ATF6, EIF3A, CTIF, BCLAF3, XRRA1, GON4L, TMEM178A, CEP95, USP34, QSOX2, SEMA3C, AP5M1, CCDC134, HSPA9, LSG1, MATR3, KLHL3, KIF3B, PTN, LNX2, KIAA0319L, UBE2J1, BAZ1A, BOC, KDM7A, NEK9, KCNN2, TLK1, KDM5A, PIK3C2A, SOS2, TMEM161B, AZIN1, KMT2A, WDFY3, KLHDC10, HABP4, DYNC2H1, CDK14, SHF, COPS2, TXNL4B, ATM, BCAT1, ATF1, ARL13B, MLLT10, MAP4K3, CNTN4, FNDC3B, FAM117B, TTLL5, NCOA2, MAP4K5, ERC1, BIVM, PEX3, EPHB2, BTBD9, VPS53, ATG3, MNAT1, VWA8, MBD5, DBP, THOC2, RBM5, HAUS2, VTI1A, SF3B3, USP37, HACE1, EXOSC10, TRIM35, RAB3IP, BAG1, FBXO7, PAPOLA, NAA38, MSH3, ABCA3, TALDO1, SMARCA5, DYNC1LI2, CREG1, CRYZL1, MYO9B, MAPK8IP3, CDYL2, VPS35L, UNC13C, UBE2D2, WAC, POLE2, EPB41L4B, PPP6R1, PPP3R1, NPAS3, SLC33A1, VRK2, MIPOL1, RCL1, ZNF451, TAF15, GABPB2, GALNT17, MICU3, YPEL2, PDE4B, EVI5, TJP1, FNDC3A, MVB12B, MFN2, HMGCR, PBX4, AP4M1, FBXW4, DNA2, ABCB7, KLHDC4, ARID2, ANK3, NFIB, MED29, KLHL8, HSPA4, TNRC6C, FAT1, TCEANC, TUBGCP3, ARFGEF1, CARM1, KREMEN1, SPAST, SH3KBP1, GSK3B, GLE1, TEX9, QTGAL, TRIM2, NDUFS1, ZNF268, NBAS, PKNOX1, ZFY, SORCS1, C2CD3, USPL1, TERF2, RBM27, PRKAG2, TLN2, NEXMIF, RANBP2, CADPS2, ANKH, TADA2A, SIK3, GRIK2, TRAK2, DNAAF11, ODF2, MAPK1, AGPAT4, MAGOH, IFT81, TRAF5, SLC30A6, CEP192, EXT2, SV2B, PLEK, FBXO10, CLIP2, SUZ12, CACNB4, POLR2E, SBNO1, MARK4, ASPH, WWC3, EPDR1, UBAP2L, MED30, FHDC1, GRK4, ZNF398, HMG20A, ZNF536, DYRK1A, ZNF800, ZNF638, OGA, GPD1L, NIPSNAP2, PDE1C, SLC39A14, CENPS-CORT, QSER1, KIAA1549L, GRIP1, MRPS17, MAP3K4, ZCCHC17, RALGPS1, WDR62, MAPK9, ECE1, SCAI, TRAM1, RRP36, CFAP43, WDR47, CREB1, ACVR1B, PSTPIP2, JARID2, HLTF, SLBP, PHACTR1, PCCA, ZNF79, ACBD6, RAP1A, PMS1, CLIC2, USP1, KIDINS220, PSMA7, MAPKAP1, UBE2H, SP100, DNAJC6, SNTB2, AMBRA1, MAP2K4, MAD1L1, DAP3, ZNF45, LMTK2, GLIS3, MRPS35, PLEKHM2, BRINP3, CRACD, ANKRD13C, ELF2, FGD4, PRKAR2B, FGFR1, TRIM58, STRN, SNX27, ADCY1, USP30, KPNA3, JAZF1, GFM2, NFIA, ADARB1, APPL1, ABHD2, RPTOR, FAM53B, REPS1, ATP6V1C1, CSTF3, ATP9A, GNAL, DNAJC2, FAM13B, SCLT1, GFAP, PIAS2, IL1RAPL2, SMCHD1, KCTD8, PSMA4, YPEL1, NBR1, UTP18, NDFIP1, ADIPOR2, WDR44, CFAP251, ATXN7L1, ZDHHC21, MTDH, CANX, ANKRD27, BACH2, PAK5, BIRC2, CREBBP, INTS2, TAF2, EZH1, CACNA1A, RAVER2, ALMS1, PHLPP2, ERMARD, KATNAL2, GPATCH1, PRC1, TBC1D32, KLHL7, PASK, PMPCB, PPP6R3, SANBR, XRN2, MKS1, CD44, LIG1, ADGRL1, CTCF, USP45, SEPSECS, PIP4K2A, KIF14, DDX17, SHOC2, CBL, PLOD2, CGAS, SLC10A7, COG3, RARS2, PHTF1, OARD1, ICA1L, ADAM22, MED21, GPN3, EXOSC9, PLXNC1, TAB2, RPRD1B, NKAIN1, LRP8, NPAT, BDP1, RADIL, GAS2, NDUFA10, SLC15A4, BRWD1, DRC8, CEP63, DGKE, EIF4ENIF1, ZFAND3, C2CD5, ASXL1, TRMT2B, LPXN, PFDN2, BRD10, SMG1, APPBP2, ANKAR, SLIT2, TSC22D1, UBE4B, DCUN1D1, PDE3B, CEP85, FUNDC1, VPS13A, DHX8, KITLG, EFR3A, DISC1, RELCH, GCLC, CTC1, MYRIP, CERKL, ZBTB24, PLEKHG1, ITSN1, FLNB, HM13, TSPAN15, TBC1D22A, MARK3, TNKS2, EPB41L4A, FMN2, CCDC125, CDIN1, ITGAL, ZNF827, PPP4R1, RAPGEF1, IRAK3, CHST15, LIFR, CAPRIN1, SVEP1, NUP153, ABCB9, SEC61A1, RASAL2, LDLRAD3, FGF14, CPLANE1, ARMCX4, KDM4C, PRKRIP1, BRF1, EHMT1, PPP4R3B, MELK, ARSB, ECPAS, PRKD3, NEDD4L, PPP3CA, PSME3, RBM6, PRKCA, SGCD, DOCK1, CUX1, ERCC8, CARD8, FEZ2, GSR, PSPC1, FOCAD, MAST4, AP1G1, TMTC1, ZNF483, CHPT1, ARMC8, CNOT10, SAXO6, IQCK, KMT2C, TTC28, GGA3, GAB1, CNST, ZNF766, DCAF5, SENP2, PHACTR4, STT3B, TBCK, RALYL, NUP160, NOCT, TEX10, CYFIP2, BTBD10, UIMC1, WDR7, LDAH, NDST4, RNF10, RMC1, DCBLD2, RIF1, PKN2, RBBP7, PRUNE2, FGA, OGDH, FAM171B, CRLF3, ZNF568, PAK1, MGRN1, DNAJC5, ATF7IP, ST6GAL2, RB1, BUD23, PIK3R3, DENND4A, ZHX3, EPS15L1, KNL1, DGKD, TAMM41, ERCC2, SPATA6, TMEM245, SCFD1, MYO16, CDH20, PIGK, FN3KRP, VMP1, STX17, TBC1D30, GALNT18, ITCH, EFCAB14, ZC3H14, PCCB, DTNB, AKAP9, SLC9A9, ZBTB8A, NTNG1, RDH11, LEPROTL1, NAXD, ZCCHC14, FCHO2, SFMBT2, SH2D4A, VCAN, TANC1, ASTN2, ADD1, NDST3, HMMR, CORO1C, ZGRF1, CCNY, PKHD1, AFTPH, TBC1D22B, PRR11, SKAP2, SNTG1, ERGIC2, AKR1A1, UMAD1, NINL, ZNF880, CNTN5, AFF3, SPTA1, CNOT6, ZBTB49, RBBP8, ZMYM6, LCLAT1, C1orf50, NASP, ATG7, ARHGAP10, TFDP2, ADCY9, HERC4, MAP3K1, UBE2J2, SETD2, ICE2, RBL2, ZNF644, RAB4A, ZC3H4, INO80, USP48, BCL2L11, LATS1, ENC1, PLEKHA5, NFKB1, COA1, BRWD3, DPP10, POLD1, USP24, PAK3, CHD1L, MAP3K13, DMXL1, TRPM7, DENND1B, RBM4B, SMARCC1, CPSF6, HERC1, ITSN2, UQCRC2, NRCAM, ZUP1, SH3RF1, KIF11, AMN1, PAN3, CCDC88A, KCNK2, AGGF1, PRDM2, FLACC1, NCBP3, GPT2, PARN, MCU, ZSWIM5, PLXDC2, SLC35E2B, THADA, KLHDC1, IFT46, GLCE, AFAP1, TNS2, EIF4G3, RHOBTB3, HADHB, ARFGEF2, CATSPER3, ATAD2B, PHF20L1, AFG2A, ZC3H12C, GTF2B, CNOT1, ELMOD3
Column: pone.0141214.s010.xls-circRNA_linear_RNA_expression-gene_symbol

Paper: PMC4617279 (part 2 of 2)
